Paper: PMC9774933
Source: Rummagene, which extracts columns of genes from supplementary tables. Genes are given as human symbols even where the study used another organism, and not in the table's order.

Column: animals-12-03471.nxml--Gene
Caption: gamma coactivator 1-alpha, which manifested the highest closeness centrality, betweenness centrality, and degree centrality (**Table 11**)  Top six hub genes ranked by degree method in Bos taurus, Ovis aries, and Sus scrofaPPARGC1AMYOD1EPAS1IGF2CXCR4APOA1
Genes (6): APOA1, EPAS1, PPARGC1A, CXCR4, IGF2, MYOD1
